Paper: PMC11160595
Gene lists read by software from the paper's tables and supplementary files (Rummagene). Names were converted to human gene symbols, whatever the organism studied; row order is not kept.

Column: media-1.csv--Gene_1
Genes (10): HDAC1, HDAC10, HDAC2, HDAC3, HDAC4, HDAC5, HDAC6, HDAC7, HDAC8, HDAC9
